Paper: PMC12218319
Source: Rummagene, which extracts columns of genes from supplementary tables. Genes are given as human symbols even where the study used another organism, and not in the table's order.

Column: 41598_2025_Article_5108.nxml-Table_2-co-DEGs
Genes (41): ABCA8 BMP5 CAPN13 CDC25B CLDN8 CXCL1 CXCL11 CXCL2 CXCL5 CXCL6 DUOXA2 ENTPD5 EPB41L4B FOXQ1 GPM6B IFITM1 ITPKA LCN2 MAMDC2 MMP1 MMP10 MMP28 MMP3 MMP7 PDPN PLAU PLEKHO1 PLP1 PRDX6 REG1A REG1B S100A11 SERPINE1 SGK2 SLC16A9 SLC6A14 SLC7A5 STOM TCN1 TIMP1 ZNF91

Column: 41598_2025_Article_5108.nxml-Table_2-co-DEGs_1
Genes (41): ABCB1 ABCG2 AQP9 CAMK2N1 CDKN2B CEP55 CFD CLCN2 CLDN1 CTHRC1 CXCL10 FJX1 FRMD1 ISX KLK11 LAMA1 LRP8 MYOT NDRG2 NFE2L3 OAF PCK1 PHLDA1 PLEKHG6 PMM1 PPARGC1A PSAT1 RAPGEFL1 RGS5 RHOU SELENBP1 SERPINB5 SLC17A4 SLC22A5 SLC25A34 SLC36A1 SLC4A4 SPON1 THBS2 TRPM6 VIPR1

Column: 41598_2025_Article_5108.nxml-Table_2-co-DEGs_2
Genes (41): AMPD1 AQP8 BEST2 CA1 CAPN9 CDH3 CKB COL12A1 DUSP4 EDN3 FAP GHR GUCA2A HCLS1 HMGCS2 HSD11B2 KRT6B LAG3 LRRC31 LRRN2 MAOA MGP MYEOV NPY PDE6A PIGZ PNPLA7 PRR7 RAVER2 S100P SLAMF7 SLC26A2 SLC26A3 SLC39A5 SPINK4 STC1 TCEA3 TEAD4 TNFRSF12A TSPAN7 TUBAL3

Column: 41598_2025_Article_5108.nxml-Table_2-co-DEGs_3
Genes (41): ADAMTS1 ADH1C BEST4 CA2 CA7 CD160 CD79A CHGA CLDN2 CORO1A CYP4F12 DEFA6 F13A1 GUCA2B IGSF9 LDHD LRRC19 MMRN1 MS4A12 MT1F MT1M NEU4 OSM PBLD PCSK9 PPP1R16B PYY RDH5 RNASE1 SCD SCGB2A1 SCN9A SLC30A10 SLCO4A1 SPP1 TEX11 TIPE3 TTLL6 UGT2A3 XDH ZG16

Column: 41598_2025_Article_5108.nxml-Table_5-Hub_genes
Genes (6): CXCL11 MMP10 MMP3 NFE2L3 RNASE1 TIMP1

Column: 41598_2025_Article_5108.nxml-Table_7-mRNA
Genes (5): CXCL11 MMP10 NFE2L3 RNASE1 TIMP1

Column: 41598_2025_Article_5108.nxml-Table_7-TF
Genes (17): CTCF E2F1 EGR1 EP300 ERG ETS1 FLI1 FOS FOSL1 FOXA1 GATA1 JUN MAX MYB RUNX3 SPI1 STAT1

Column: 41598_2025_Article_5108.nxml-Table_7-TF_1
Genes (19): BATF BCL11A BRD4 CDK8 GABPA HDAC1 JUN JUNB KLF1 KLF4 MAZ MED12 PBX3 POLR2A RUNX1T1 RUNX3 SPI1 TBP TCF12
